Gene lists read by software from the paper's tables and supplementary files (Rummagene). Names were converted to human gene symbols, whatever the organism studied; row order is not kept.

Genes (6): DSC2, DSP, TMEM43, JUP, DSG2, PKP2
Column: jpm-11-00162.nxml--Unnamed_1
Caption: of different criteria and with several strong supporting clinical reports available (very strong criteria-PP5) (**Table 2**)  Most relevant indicators in the reanalysesDesDSC2DSG2DSPJUPPKP2TMEM43

Paper: PMC7996798
